Source: Rummagene, which extracts columns of genes from supplementary tables. Genes are given as human symbols even where the study used another organism, and not in the table's order.

Genes (5): CYP24A1, CYP27A1, VDR, CYP27B1, GC
Column: nutrients-14-03275.nxml--Unnamed_0

Paper: PMC9414046
